Paper: PMC10812488
Source: Rummagene, which extracts columns of genes from supplementary tables. Genes are given as human symbols even where the study used another organism, and not in the table's order.

Column: animals-14-00182.nxml-Table_2-Gene; animals-14-00182.nxml-Table_5-Gene
Genes (8): CD93, GPX1, IL6, ITGA5, PAK6, SOD2, TGFB2, VCL

Column: animals-14-00182.nxml-Table_4-Gene
Genes (11): ARHGAP35, COL1A1, COL1A2, COL6A2, COL6A3, COL6A5, ITGA5, LAMC1, PAK6, PDGFB, VCL
